Paper: PMC2738624
Source: Rummagene, which extracts columns of genes from supplementary tables. Genes are given as human symbols even where the study used another organism, and not in the table's order.

Column: v1.xml-Table_1-Unnamed_3
Genes (16): AKAP12, CARD6, DAPK1, GDF15, HTATIP2, IGFBP7, IL6ST, NLRP1, NR4A1, PAWR, PTPN13, SRPX, STK17B, STK26, TNC, TNFSF10
